Gene lists read by software from the paper's tables and supplementary files (Rummagene). Names were converted to human gene symbols, whatever the organism studied; row order is not kept.

Genes (12): AKT1 BAX BCL2 BCL2L11 BTG2 CDK6 DNMT3B KAT2B MDM2 NOVA1 TCEAL1 VEGFA
Column: ijms-21-03084.nxml--miRNA
Caption: Other studies confirmed the modulation of miRs profile during MM progression (**Table 1**)  Deregulated miRs in multiple myeloma (MM)PTENPCAFBCL-2Bcl-2SOCS-1c-MYCHDACp53IRF4

Genes (6): BCL2 HDAC9 IRF4 KAT2B PTEN SOCS1
Column: ijms-21-03084.nxml--Target
Caption: Other studies confirmed the modulation of miRs profile during MM progression (**Table 1**)  Deregulated miRs in multiple myeloma (MM)PTENPCAFBCL-2Bcl-2SOCS-1c-MYCHDACp53IRF4

Paper: PMC7247691
